Paper: PMC3599493
Source: Rummagene, which extracts columns of genes from supplementary tables. Genes are given as human symbols even where the study used another organism, and not in the table's order.

Column: 1471-2164-14-82-S2.xls-Sheet1-Unnamed_1
Caption: diseases, such as spinocerebellar ataxia type 1 (ATXN1 and KAT5), schizophrenia (BLOC1S1, NTNG1, and OLIG**2**)  Additional file 2: Table S1Associations of genes carrying NSph-T-DMRs with human neurological disease  Click here for file
Genes (10): ASIC2, ATXN1, BLOC1S1, KAT5, LIG4, NFIA, NRCAM, NTNG1, OLIG2, RDH5
